Source: Rummagene, which extracts columns of genes from supplementary tables. Genes are given as human symbols even where the study used another organism, and not in the table's order.

Genes (27): ACE, BMPR1A, CBS, DNMT1, EDNRA, EPRS1, FIGN, GATA4, GDF1, ISL1, KAT2B, MTHFD1, MTHFR, MTRR, NFATC1, NFKB1, NKX2-5, NOS3, NRP1, POU5F1, PTPRT, SMARCA2, STX18, TBX1, TBX2, TLL1, ZW10
Column: main.nxml--Gene_NAME
Caption: levels. The associated genes and the number of enriched GO terms are listed in **Table 2**  The genes and enriched GO term numbers associated with ASDNRP1ISL1NOS3BMPR1AGATA4NKX2-5NFKB1TBX1MIR138-2TBX2ACEKAT2BDNMT1ZW10MTHFD1MTHFREDNRAMTRRMIR196A2EPRSCBSNFATC1POU5F1PTPRTSTX18FIGNGDF1SMARCA2TLL1STX18-AS1MIR124-1

Paper: PMC8556603
